Source: Rummagene, which extracts columns of genes from supplementary tables. Genes are given as human symbols even where the study used another organism, and not in the table's order.

Genes (13): CADM1, CD82, CDK2AP1, CRYBG1, DENND2B, IL24, MMP11, RECK, SDCBP, ST13, ST14, ST18, ST7
Column: mmc1.docx-0-Subtype
Caption: Multimedia component 1

Paper: PMC6610630
